Paper: PMC7393176
Source: Rummagene, which extracts columns of genes from supplementary tables. Genes are given as human symbols even where the study used another organism, and not in the table's order.

Column: 41467_2020_17659_MOESM3_ESM.xls-TableS1-Gene
Caption: above results, we decided to extend our analysis to other tumor types. We considered **1**  Supplementary Data 1
Genes (95): SMARCA4, MAP3K1, APC, EGFR, ADAMTS12, COL14A1, CD163, TP53, PTPRC, MAPK1, ESRRA, VPS13B, CPED1, KEAP1, CDH1, PIK3CA, PTEN, TCF7L2, ARFGEF1, MEGF8, KMT2C, STXBP1, LRP2, ELF3, ZNF292, RB1, FGFR3, RNF43, KRAS, NSD1, FAT1, NRAS, SEMA5A, JMJD1C, AKAP9, CBFB, LAMA2, ATM, NFE2L2, CHEK2, MAML3, TGFBR2, EPAS1, IDH2, ATRX, AKAP13, HSPG2, COL11A1, SATB2, CUX1, NIPBL, PIK3R1, NF1, TCF12, ZBTB20, MAP2K4, NUP93, TG, PTPRM, GATA3, SYNE1, EPB41L3, RET, ARHGAP35, NCOR1, NOTCH2, RUNX1, STK11, CIC, MED13, KIT, ARID1A, NOTCH1, COL6A3, CTCF, CELSR2, USP9X, HUWE1, DMD, KMT2A, BRAF, IDH1, SMAD4, ARHGAP5, SHROOM3, SOX9, AHCTF1, CASP8, HRAS, ZFHX3, CSDE1, FUBP1, SACS, SLC8A1, CDKN2A
